Paper: PMC10665353 (part 1 of 3)
Gene lists read by software from the paper's tables and supplementary files (Rummagene). Names were converted to human gene symbols, whatever the organism studied; row order is not kept.

Column: 42003_2023_5433_MOESM8_ESM.xlsx-Fig_1-Fig_1d
Caption: for generating graphs and charts in the main figures are reported in Supplementary Data **5**  Supplementary Data 5
Genes (101): ATM, CBX2, CBX4, CBX6, CBX8, CCNA1, CCNA2, CCNE1, CCNE2, CDC16, CDC23, CDC26, CDK2, CDK4, CDK6, CDKN1A, CDKN1B, CDKN2A, CDKN2C, CDKN2D, CEBPB, CXCL8, E2F1, E2F2, EHMT1, EP400, ERF, ETS2, EZH2, FOS, FZR1, H1-0, H1-2, H1-4, H2AC14, H2AC20, H2AC6, H2AJ, H2AX, H2AZ1, H2AZ2, H2BC11, H2BC12, H2BC15, H2BC21, H2BC4, H2BC5, H3-3A, H3-3B, H3C10, H3C13, H3C2, H3C3, H4C3, H4C8, H4C9, HIRA, HMGA1, HMGA2, HMGB1, ID1, IGFBP7, IL1A, IL1B, IL6, JUN, KAT5, KDM6B, LMNB1, MAP2K3, MAP2K6, MAP2K7, MAP4K4, MAPK11, MAPK14, MAPK7, MAPK8, MAPK9, MDM2, MDM4, MINK1, MMP3, MRE11, NFKB1, RB1, RBBP4, RBBP7, RELA, RPS27A, RPS6KA1, RPS6KA2, SCMH1, SP1, STAT3, UBA52, UBB, UBC, UBE2C, UBE2D1, UBE2E1, UBE2S

Column: 42003_2023_5433_MOESM8_ESM.xlsx-Fig_5-Fig_5b
Caption: for generating graphs and charts in the main figures are reported in Supplementary Data **5**  Supplementary Data 5
Genes (17): ATG12, ATG5, ATP6AP2, ATP6V0A1, ATP6V0E1, ATP6V0E2, ATP6V1B1, ATP6V1F, ATP6V1G1, ATP6V1H, CD63, LAMP1, LAMP2, LAMP3, MAP1LC3A, MAP1LC3B, RAB7A

Column: 42003_2023_5433_MOESM8_ESM.xlsx-Fig_7-Fig_7b
Caption: for generating graphs and charts in the main figures are reported in Supplementary Data **5**  Supplementary Data 5
Genes (69): ABCA10, ARRDC4, ATM, AURKA, BCL2, BRD4, CALML6, CCL2, CCL5, CDKN1A, CDKN2A, CDKN2D, CEP295NL, CGAS, COL4A6, CXCL10, CXCL2, CXCL8, CYP1A1, DDR2, FBXW10, FBXW10B, FOXO3, FOXO4, GPNMB, H4C6, HMGB1, IGFBP3, IL1A, IL1B, IL1R1, IL1R2, IL6, KRT16, MACC1, MAOB, MAPK11, MAPK13, MMP3, MSH4, MTOR, NFKB1, NFKB2, NFKBIA, PGM2L1, RAD9A, RAD9B, SCEL, SIRT1, SPOCK1, SPP1, STAT3, STAT4, STAT6, STING1, TGFB1, TGFB2, TGFBI, TIMP1, TIMP2, TLR9, TNFAIP3, TNFRSF1A, TNFSF10, TNFSF15, TP53, TP53INP1, VEGFC, VIM

Column: 42003_2023_5433_MOESM4_ESM.xlsx-231-Doxo-DEGs-Gene_symbol
Caption: cell lines, as shown in the Venn diagram in Fig. 2a and Supplementary Data **1**  Supplementary Data 1
Genes (1409): A1CF, ABCA10, ABCA12, ABCA3, ABCA4, ABCA5, ABCA9, ABCB4, ABCC9, ABCF1, ABCG2, ABCG8, ABHD1, ABI3BP, ACHE, ACOT11, ACP4, ACSBG2, ACTBL2, ACTR3C, ACVRL1, ADAM29, ADAMTS8, ADAMTS9, ADAMTSL4, ADAMTSL5, ADGRA2, ADGRF1, ADGRF4, ADGRG5, ADGRL3, ADH6, ADM, ADPRH, ADRA2C, ADSS1, ADTRP, AGBL2, AK9, AKAP5, AKR1D1, ALDH5A1, ALDOC, ALKBH2, ALOXE3, ALPK2, ALS2CL, AMDHD1, AMN, AMZ1, ANK2, ANKDD1B, ANKRD24, ANKRD30B, ANKRD31, ANKRD37, ANKRD55, ANKRD65, ANKS1B, ANKZF1, ANO5, ANO9, ANXA10, AOC2, AOC3, APLP1, APOBR, APOE, APOL2, APOLD1, AQP6, ARFRP1, ARHGAP20, ARHGAP42, ARL14, ARMCX4, ARPP21, ARRDC4, ARTN, ASB18, ASGR1, ASIC1, ASIC3, ASNS, ASPDH, ATM, ATP13A3, ATP1A2, ATP2B2, ATP4A, ATP6AP1, ATP6AP2, ATP6V0A1, ATP6V0A2, ATP6V0C, ATP6V0E1, ATP6V0E2, ATP6V1A, ATP6V1B1, ATP6V1E1, ATP6V1E2, ATP6V1F, ATP6V1G1, ATP6V1H, ATP9A, BAIAP2L2, BAMBI, BAX, BCAN, BCL2, BCL2L15, BCO1, BEST2, BEST3, BIK, BIRC3, BMP3, BMP5, BMPER, BNIPL, BRD4, BTBD19, BTG2, BTG4, C10orf67, C10orf90, C11orf96, C14orf39, C18orf54, C1GALT1C1L, C1QL1, C1QTNF9B, C1orf105, C1orf162, C1orf185, C20orf141, C2orf66, C2orf92, C3, C4orf54, C5AR1, C6orf52, C6orf58, C7, C7orf57, C8G, C8orf88, C9, C9orf43, CA12, CA14, CA7, CA8, CA9, CABYR, CACNA1G, CACNA2D1, CACNA2D2, CACNB4, CALB1, CALB2, CALCRL, CALML6, CAMK2B, CAPN11, CARD10, CARD14, CARD9, CATSPERH, CATSPERQ, CAVIN2, CCDC102B, CCDC110, CCDC122, CCDC148, CCDC15, CCDC150, CCDC152, CCDC154, CCDC167, CCDC18, CCDC187, CCDC190, CCDC198, CCDC39, CCDC73, CCDC74A, CCDC74B, CCDC78, CCDC85A, CCIN, CCL16, CCL2, CCL26, CCL4, CCL5, CCL8, CCN2, CCN3, CCNA2, CCNB1, CCNB2, CCNB3, CCND2, CCNE1, CCR1, CCT6B, CD109, CD180, CD22, CD24, CD55, CD68, CD83, CDH1, CDH11, CDH15, CDH2, CDH23, CDH24, CDH4, CDHR3, CDHR4, CDK1, CDK2, CDK20, CDK6, CDKN1A, CDKN1B, CDKN1C, CDKN2A, CDKN2C, CDKN2D, CEACAM1, CELF3, CELF5, CELF6, CELSR1, CENPE, CEP19, CEP290, CEP295NL, CFAP119, CFAP157, CFAP210, CFAP61, CFTR, CGAS, CGN, CGREF1, CH25H, CHADL, CHCHD6, CHI3L2, CHODL, CHST4, CHSY3, CIDEB, CIDEC, CILP2, CKMT2, CLDN1, CLDN2, CLEC20A, CLEC4A, CLIC3, CLN5, CLTRN, CLYBL, CNGA1, CNGB1, CNR1, CNTN5, COL10A1, COL13A1, COL14A1, COL15A1, COL16A1, COL17A1, COL1A2, COL20A1, COL25A1, COL4A6, COL6A3, COL7A1, COQ8B, COX6B2, COXFA4L3, CP, CPA3, CPA4, CPAMD8, CPEB3, CPEB4, CPM, CPNE7, CPZ, CR2, CRACD, CRB1, CRB2, CRIP2, CRNN, CRYM, CSF2, CSF2RB, CSF3, CSGALNACT2, CSMD3, CST5, CSTPP1, CTAGE1, CTDSP1, CTSS, CTSW, CXADR, CXCL1, CXCL10, CXCL11, CXCL16, CXCL2, CXCL3, CXCL8, CXCR6, CYP11A1, CYP1A1, CYP1B1, CYP24A1, CYP2C9, CYP2J2, CYP51A1, CYSRT1, DACT3, DAPP1, DCAF4L1, DCDC2, DCHS2, DCLK1, DDIAS, DDIT4, DDIT4L, DDN, DDR2, DDX4, DDX53, DENND2C, DEPDC1, DEPDC7, DET1, DFFB, DGAT2, DHCR7, DHODH, DHRS13, DHRS2, DIO2, DIRAS3, DLEC1, DLX3, DMKN, DNAH12, DNAH6, DNAJB4, DOC2A, DOK7, DPP4, DRAXIN, DRC10, DRGX, DSCAM, DTX4, DUSP15, DUSP26, DYNLT4, DYRK4, DZIP3, E2F1, E2F2, E2F4, E2F5, E2F8, EBF1, EBI3, ECM1, ECM2, ECSCR, EDDM13, EDNRA, EEFSEC, EFCAB10, EFCAB5, EFCC1, EFR3B, EGF, EGLN2, EGR2, EIF5A2, ELMO1, ELOVL7, ENHO, ENOX1, ENPP2, ENPP3, ENTPD2, ENTPD3, EPB41, EPN3, ERCC6, ESCO2, ESM1, ESR2, EXOC3L2, EXTL1, F12, FADS1, FADS2, FAM107A, FAM107B, FAM149A, FAM20C, FAM222A, FAM229A, FAM25A, FAM50B, FAM78B, FAM90A1, FANCB, FASN, FAT3, FBLN5, FBN1, FBXL17, FBXO4, FBXO48, FBXW10, FBXW10B, FBXW4, FGD2, FGD4, FGF1, FGF14, FGF2, FGFR3, FGL2, FHIT, FLG, FLI1, FLOT1, FLRT1, FLRT2, FMO3, FMOD, FOXA1, FOXC1, FOXN2, FOXO3, FOXO4, FOXR1, FSD1L, FSIP2, FSTL5, FUT2, FYB1, G2E3, GADD45A, GALNT14, GAN, GARIN1A, GBP4, GBP5, GCH1, GCKR, GCOM1, GDPD2, GDPGP1, GEMIN8, GEN1, GFRA1, GGACT, GGT5, GIPR, GJB3, GJC1, GJC2, GKN2, GLCCI1, GLDN, GLIPR1L1, GMDS, GNAO1, GNG11, GNG4, GNG7, GP1BA, GPC5, GPC6, GPM6A, GPNMB, GPR15, GPR158, GPR183, GPR34, GPR35, GPR55, GPR61, GPR75, GPRC5B, GPRC5C, GPRC5D, GREB1L, GRHL1, GRIK4, GRIN2A, GRIP2, GRM2, GRM8, GRPR, GSDMC, GUCY1A1, GUCY1A2, H1-0, H1-10, H1-2, H2AC11, H2AC12, H2AC13, H2AC15, H2AC19, H2AC20, H2AC6, H2BC11, H2BC12, H2BC15, H2BC18, H2BC21, H2BC4, H2BC5, H3C10, H3C2, H4C8, H4C9, HBE1, HCLS1, HCN2, HCN4, HDAC9, HDDC3, HECW2, HES7, HHIPL2, HLA-A, HMCN1, HMGB1, HMGCS1, HMMR, HOXB6, HPS5, HPSE2, HSD11B1, HSD17B2, HSD17B7, HSD3B1, HSF4, HSH2D, HSPA4L, HSPB8, HTRA3, HTRA4, HYCC2, ICA1, ICAM1, ICAM2, ID2, IDH1, IDO1, IFI27L2, IFI30, IFI44, IFI44L, IFI6, IFIH1, IFIT1, IGBP1, IGDCC4, IGFBP3, IGFBP7, IGSF10, IGSF11, IGSF3, IKZF3, IL11, IL11RA, IL12A, IL12B, IL12RB1, IL12RB2, IL15, IL16, IL17B, IL17RA, IL18, IL1A, IL1B, IL1R1, IL1R2, IL1RN, IL23A, IL24, IL26, IL2RB, IL2RG, IL32, IL34, IL37, IL4, IL40, IL4I1, IL6, IL6R, IL6ST, IL7R, IMMP2L, INHBA, INHBB, INSC, INSIG1, INSL4, INSYN2A, IPMK, IQGAP2, IRAK1BP1, IRX1, ISG20, ISM2, ITGA4, ITGA7, ITGAM, ITGAV, ITGB6, ITGB7, ITIH2, ITPR1, JMJD8, KCND1, KCNG3, KCNH3, KCNJ15, KCNK1, KCNK2, KCNK7, KCTD16, KCTD4, KDR, KIFC3, KIRREL3, KIT, KLF10, KLHL28, KLKB1, KNDC1, KPNA7, KRT14, KRT16, KRT17, KRT19, KRT34, KRT7, KRT86, LACC1, LAMA1, LAMA2, LAMC2, LAMP1, LAMP2, LAMP3, LAPTM5, LCN10, LCN2, LEF1, LEKR1, LEPR, LGALS12, LGALS9, LGALS9B, LGALS9C, LGR5, LGSN, LHPP, LIN52, LIN7A, LIN7B, LIN9, LIPC, LIPG, LIPI, LLGL2, LMNB1, LMNB2, LMX1B, LNX1, LONRF1, LOX, LPIN1, LPL, LPXN, LRAT, LRCH2, LRCOL1, LRG1, LRP1B, LRP2, LRP8, LRRC36, LRRC70, LRRC9, LSAMP, LTB4R, LTB4R2, LUM, LY6D, LY96, LYPD6B, LYSMD3, LYZ, MACC1, MADCAM1, MAGEA3, MALL, MAML3, MAOB, MAP2, MAP2K6, MAP3K14, MAP3K7CL, MAP3K8, MAPK11, MAPK13, MAPK14, MAPK8, MAPK9, MAPKAPK2, MARCHF10, MCM3, MCM5, MCM6, MCOLN1, MCOLN3, MCRIP1, MDGA1, MDM2, MDP1, MEGF10, MEIOC, MGAT4A, MGAT4C, MIF4GD, MISP, MKI67, MKS1, MLLT11, MMAB, MMP1, MMP13, MMP14, MMP16, MMP17, MMP19, MMP3, MMP7, MMP8, MMP9, MMRN1, MN1, MPND, MPZ, MPZL2, MR1, MRGPRX3, MSANTD1, MSH4, MSI1, MSMO1, MT1E, MTHFD1L, MTMR7, MTOR, MUC19, MUSK, MVB12B, MVK, MYH15, MYH7B, MYO15B, MYO1G, MYO1H, MYO3B, MYOZ2, MYPN, N4BP3, NABP1, NALCN, NAPB, NCEH1, NCF2, NCMAP, NEB, NECAB1, NEIL3, NEK2, NEK3, NEURL3, NFAM1, NFKB1, NFKB2, NFKBIA, NFKBIB, NFKBIE, NKAIN2, NLRP3, NMNAT3, NOCT, NOD2, NODAL, NOMO1, NOX1, NPHS1, NPL, NPNT, NPPB, NPY4R2, NR4A2, NR5A2, NRCAM, NRIP3, NRP2, NRTN, NSMCE3, NT5C, NTN4, NTRK3, NUAK2, NUGGC, NWD2, NXF3, NXNL2, NXPH3, NYAP2, OAS1, OASL, ODAPH, OLFML1, OLFML2B, OLIG1, OLR1, ONECUT2, OPRL1, OR2A1, OR2B6, OR51B5, OSR2, OTOGL, OTOL1, OTUB2, OTUD1, OTULINL, OTX1, OVGP1, OVOL1, OVOL3, PABIR2, PACSIN1, PAG1, PAPPA2, PARM1, PATL2, PAX6, PCDH15, PCDH20, PCDHA1, PCDHB10, PCDHB11, PCDHB12, PCDHB13, PCDHB14, PCDHB15, PCDHB16, PCDHB2, PCDHB5, PCDHB7, PCDHGA1, PCDHGA10, PCDHGA2, PCDHGA3, PCDHGA4, PCDHGA7, PCDHGB1, PCDHGB2, PCDHGC3, PCDHGC4, PCIF1, PCSK9, PCYOX1L, PDC, PDCD10, PDCD1LG2, PDE3A, PDE4C, PDGFB, PDGFRA, PDZK1, PDZK1IP1, PEX39, PEX5L, PFKFB4, PGAM2, PGM2L1, PHGDH, PI3, PIANP, PIK3AP1, PIK3C2G, PIK3CG, PINLYP, PIP5KL1, PITPNC1, PITPNM2, PIWIL2, PKHD1, PLA2G4C, PLAAT4, PLAGL1, PLCXD1, PLCXD2, PLCZ1, PLEKHA4, PLEKHG1, PLEKHG4, PLEKHG7, PLIN4, PLXDC2, PLXNB1, PMAIP1, PMEL, PNLDC1, POC1B, POSTN, PPFIA4, PPIP5K1, PPP1R1C, PPP1R3C, PRCD, PRDM1, PRDM16, PRELP, PRLR, PRND, PROM1, PROM2, PROX1, PRR29, PRR7, PRSS35, PRUNE2, PSG11, PSG2, PSG4, PSG5, PSG6, PSG7, PSG8, PSG9, PSTPIP2, PTAFR, PTGER3, PTGER4, PTGFR, PTGFRN, PTGS2, PTPN20, PTPRC, PTPRQ, PTPRR, PTPRU, PTPRZ1, PTX3, QPCT, QRICH2, RAB26, RAB37, RAB39A, RAC3, RAD21L1, RAD9A, RAD9B, RADIL, RAET1L, RALA, RANBP3L, RARRES2, RASGEF1A, RASGRP3, RASGRP4, RASSF6, RASSF9, RBFOX3, RBM20, RBMS3, RCN3, RELB, RFTN2, RFX4, RHAG, RHBDL1, RHBDL2, RHD, RHEBL1, RHPN1, RIBC1, RIMKLA, RINL, RIPK3, RND1, RNF103-CHMP3, RNF144A, RNF224, RNF227, ROBO2, ROS1, RPRM, RPS18, RRAD, RSAD1, RSAD2, RSKR, RSPO3, RTEL1, RTL9, RTN4RL1, RTP3, RUMY3, RUMY4, RYR2, S100A2, S1PR2, S1PR3, SAA1, SAA2, SAMD5, SAMD9, SAMD9L, SBF2, SBK2, SBK3, SBSN, SCARA5, SCD, SCEL, SCFD2, SCGB1A1, SCIN, SCML1, SCML2, SCN3A, SCUBE2, SDC4, SDK2, SEC14L4, SEC16B, SECTM1, SELENOM, SELP, SEMA3C, SEMA6B, SEPTIN3, SEPTIN4, SEPTIN5, SERPINA3, SERPINA5, SERPINB5, SERPINB7, SERPIND1, SERPING1, SEZ6, SFMBT2, SFR1, SGCZ, SGIP1, SGO2, SH2D1B, SH2D6, SH3YL1, SHC4, SHISA2, SHOC1, SHROOM4, SIDT1, SIPA1L2, SIRT1, SLAMF7, SLC11A1, SLC12A1, SLC13A2, SLC13A4, SLC15A1, SLC15A2, SLC16A1, SLC16A12, SLC16A2, SLC16A6, SLC19A1, SLC1A2, SLC22A13, SLC22A31, SLC23A3, SLC25A1, SLC25A23, SLC26A8, SLC27A5, SLC28A3, SLC29A2, SLC29A4, SLC2A9, SLC31A2, SLC34A3, SLC37A4, SLC4A10, SLC4A7, SLC4A8, SLC51A, SLC6A7, SLC6A9, SLC7A10, SLC7A4, SLC7A8, SLC8A1, SLC9C1, SLCO1A2, SLCO1B3, SLCO4A1, SLCO4C1, SLFN5, SLFNL1, SLIT1, SLITRK5, SMCO4, SMIM17, SMIM31, SMPD3, SMPDL3B, SMPX, SNAI1, SNAI2, SNX16, SOCS4, SOD2, SORBS1, SORCS2, SOWAHB, SP140, SP5, SPACDR, SPAG17, SPARC, SPATA46, SPATA6, SPATA6L, SPATC1, SPDEF, SPEF2, SPHK1, SPINK1, SPINK5, SPINT1, SPOCK1, SPON1, SPP1, SPRYD3, SPTBN5, SPX, SREBF1, SREBF2, SRGN, SRPX2, SSC5D, SSPN, SSTR2, ST6GAL1, ST6GALNAC5, STAG3, STAT3, STAT4, STAT6, STC1, STEAP3, STING1, STOM, STON2, STX11, STXBP5L, STXBP6, STYK1, SUPT3H, SUSD2, SVEP1, SVOP, SYNDIG1, SYNPO2L, SYT12, SYT14, SYT2, SYT9, SYTL1, TACSTD2, TADA2A, TAF12, TAF13, TAGLN3, TAS2R5, TAX1BP3, TBK1, TBX15, TCAP, TCEA3, TCEAL6, TCP10L, TENT5A, TERB1, TEX19, TEX48, TFAP4, TFEC, TFPI2, TGFB1, TGFB1I1, TGFB2, TGFBI, TGFBR3, TGM1, THBS1, THBS4, THSD1, THSD4, TIMP1, TIMP2, TIPARP, TIPE3, TLL2, TLR2, TLR9, TMC8, TMEM117, TMEM132A, TMEM156, TMEM171, TMEM200A, TMEM217, TMEM236, TMEM266, TMEM37, TMEM40, TMEM52B, TMEM86A, TMEM8B, TMIE, TMPRSS3, TMT1B, TMTC1, TMTC4, TNFAIP3, TNFAIP8, TNFRSF10C, TNFRSF17, TNFRSF18, TNFRSF1B, TNFRSF25, TNFRSF9, TNFSF10, TNFSF11, TNFSF12, TNFSF13B, TNFSF15, TNFSF18, TNFSF4, TNIP3, TNNC1, TOGARAM2, TP53, TP53BP1, TP53BP2, TP53I11, TP53I13, TP53I3, TP53INP1, TPH2, TPTE, TRABD2A, TRAF1, TRAF6, TRAM1L1, TRAPPC9, TRDN, TRIL, TRIM29, TRIM54, TRNP1, TRPC4, TRPC6, TRPM7, TSACC, TSGA10, TSHZ1, TSNARE1, TSPAN10, TSPAN13, TSPAN2, TTC5, TTLL1, TUBB2A, TUBD1, TULP1, TYRP1, UBL3, UGT3A2, UNC13A, UNC5C, UNC93B1, USH2A, USP18, USP6, VCAN, VDR, VEGFB, VEGFC, VGLL3, VIM, VIPR1, VIPR2, VIT, VNN1, VPS28, VPS37D, VSIG1, VWA1, VWA2, VXN, WAS, WDR97, WNK2, WNT10A, WNT5A, WT1, XRCC2, YAP1, YJEFN3, ZBED8, ZBTB11, ZBTB32, ZC3H11D, ZC3H12C, ZC3H12D, ZCCHC12, ZDHHC11, ZNF10, ZNF107, ZNF114, ZNF117, ZNF121, ZNF260, ZNF267, ZNF273, ZNF28, ZNF331, ZNF404, ZNF420, ZNF441, ZNF442, ZNF443, ZNF468, ZNF519, ZNF540, ZNF546, ZNF547, ZNF575, ZNF582, ZNF583, ZNF600, ZNF610, ZNF665, ZNF670, ZNF674, ZNF678, ZNF680, ZNF681, ZNF684, ZNF695, ZNF718, ZNF738, ZNF782, ZNF799, ZNF823, ZNF836, ZNF841, ZNF860, ZNF878, ZNF888, ZNF92, ZNF98, ZNFX1, ZPLD1

Column: 42003_2023_5433_MOESM5_ESM.xlsx-231-Abe-DEGs-Gene_symbol
Caption: Supplementary Data 2
Genes (1820): A2M, A4GALT, AANAT, AASS, ABCA10, ABCA13, ABCC3, ABCC6, ABCC9, ABCG1, ABCG2, ABHD17C, ABHD3, ABTB1, ACACB, ACAD10, ACAP3, ACAT2, ACBD7, ACOT1, ACOT11, ACOT4, ACOT6, ACOXL, ACP4, ACP7, ACSM3, ACSS1, ACTBL2, ACTG2, ACY3, ADA, ADAM21, ADAM29, ADAMTS12, ADAMTS14, ADAMTS7, ADAMTS9, ADAMTSL4, ADAP1, ADAT2, ADD3, ADGRA2, ADGRG2, ADGRL3, ADGRV1, ADHFE1, ADM2, ADORA1, ADORA2A, ADRA2C, ADRB1, ADTRP, AFAP1L1, AGBL2, AGR2, AHNAK2, AIF1L, AIM2, AJUBA, AKR1B10, AKT3, ALB, ALDH1A2, ALDH1L1, ALDOC, ALPG, ALPP, AMH, AMIGO2, AMOTL2, AMT, AMY2B, AMZ1, ANG, ANGPT1, ANGPT4, ANGPTL4, ANKRD1, ANKRD28, ANKRD33B, ANLN, ANO2, ANO7, ANP32B, ANP32E, ANXA8, ANXA8L1, ANXA9, AOX1, AP1M2, APBB1IP, APCDD1L, APLN, APOBEC2, APOBEC3B, APOBR, APOC1, APOLD1, AQP1, AREG, ARHGAP11A, ARHGAP19, ARHGAP30, ARHGAP33, ARHGAP4, ARHGAP45, ARHGAP9, ARHGEF16, ARHGEF37, ARHGEF39, ARL4A, ARL6IP6, ARMC12, ARMC9, ARMCX3, ARMCX5-GPRASP2, ARMH4, ARNT2, ARPIN, ARRB2, ARRDC4, ARSF, ARSI, ARTN, ARVCF, ASAH1, ASAP3, ASF1B, ASIC1, ASL, ASNS, ASPHD2, ASPM, ASPRV1, ASRGL1, ASS1, ATAD2, ATF3, ATF7IP2, ATG4D, ATM, ATOH8, ATP2A3, ATP6AP1, ATP6AP2, ATP6V0A1, ATP6V0D1, ATP6V0D2, ATP6V0E1, ATP6V0E2, ATP6V1B1, ATP6V1E1, ATP6V1E2, ATP6V1F, ATP6V1G1, ATP6V1H, ATP8A1, AURKA, AURKB, AVPI1, AXIN2, AXL, B3GNT5, B3GNT8, B4GALNT3, BACH2, BARD1, BASP1, BATF2, BATF3, BBC3, BCAN, BCL11A, BCL2, BCO1, BEAN1, BEND3, BEND5, BEND6, BEX2, BFSP1, BIRC5, BLID, BLM, BMP1, BMP2, BMP3, BMP4, BMP5, BMP6, BMP8B, BMX, BORA, BRD4, BRIP1, BRSK2, BTG2, BTG3, BUB1, BUD13, C11orf42, C11orf86, C11orf96, C12orf76, C15orf62, C19orf18, C1GALT1C1L, C1QL1, C1QTNF1, C1QTNF2, C1R, C1S, C1orf115, C1orf116, C21orf58, C2CD4C, C4BPB, C5orf46, C6orf141, C7orf57, C9orf152, C9orf72, CA11, CA14, CA2, CACNA1I, CACNA2D1, CACNA2D2, CACNG6, CALB2, CALHM6, CALML6, CAMK2A, CAMTA1, CAPN11, CARD16, CARF, CASP1, CATSPER1, CATSPERE, CAV1, CAV3, CAVIN3, CBR3, CCBE1, CCDC159, CCDC163, CCDC172, CCDC183, CCDC185, CCDC191, CCDC28A, CCDC39, CCDC40, CCDC68, CCDC78, CCDC85A, CCHCR1, CCL16, CCL2, CCL24, CCL4, CCL5, CCL8, CCN1, CCN2, CCN3, CCNA1, CCNA2, CCNB1, CCNB2, CCND2, CCNE2, CCNF, CCNI2, CCR7, CCRL2, CD22, CD24, CD37, CD55, CDC20, CDC25A, CDC25C, CDC42EP3, CDC45, CDC6, CDCA2, CDCA3, CDCA4, CDCA5, CDCA7L, CDCA8, CDH1, CDH4, CDIPT, CDK1, CDK17, CDK18, CDK2, CDKN1A, CDKN1B, CDKN2A, CDKN2C, CDKN2D, CDKN3, CDT1, CEACAM19, CEBPB, CEBPD, CEBPG, CELF6, CEMIP, CEND1, CENPA, CENPF, CENPH, CENPK, CENPM, CENPQ, CENPU, CENPV, CENPW, CEP152, CEP295NL, CEP55, CES4A, CETN3, CFAP263, CFAP70, CFP, CGAS, CGB7, CGREF1, CH25H, CHAC1, CHAF1B, CHIC2, CHPF, CHRFAM7A, CHRNA1, CHRNA5, CHST14, CHST6, CHURC1, CIDEB, CIMAP3, CIMIP6, CIT, CITED1, CITED2, CITED4, CKAP2, CKAP2L, CKS1B, CLCN4, CLDN23, CLDN3, CLDN7, CLEC3B, CLIC1, CLIC2, CLIC3, CLIC5, CLPSL2, CLSPN, CLUL1, CMKLR1, CNGA1, CNKSR3, CNR1, CNTN1, CNTNAP3, CNTNAP3B, CNTRL, COBLL1, COCH, COL18A1, COL27A1, COL28A1, COL4A3, COL4A4, COL4A5, COL4A6, COL6A1, COL6A3, COL9A2, COLEC12, COLGALT2, COMTD1, COQ2, COQ8A, CPAMD8, CPEB2, CPO, CPOX, CPT1B, CRACD, CREB3L3, CRISPLD2, CSF2, CSF2RB, CSGALNACT1, CSMD3, CSPG4, CST1, CT83, CTDSP2, CTH, CTLA4, CTNNAL1, CTSA, CTSH, CTSW, CTXN1, CTXND1, CXADR, CXCL1, CXCL10, CXCL11, CXCL2, CXCL3, CXCL8, CYB5D2, CYB5R2, CYBB, CYP11A1, CYP17A1, CYP1A1, CYP1B1, CYP24A1, CYP26B1, CYP2E1, CYP39A1, DACT2, DAND5, DAW1, DBF4B, DCLK1, DCLRE1A, DCPS, DDAH1, DDB2, DDIT3, DDN, DDR2, DDX1, DDX17, DDX24, DDX6, DEF6, DEK, DENND2A, DENND6B, DEPDC1, DEPDC1B, DHFR, DHH, DHRS1, DHRS2, DHRS3, DIAPH3, DIRAS3, DISP2, DKK1, DKK3, DLEC1, DLG1, DLGAP5, DMBT1, DMKN, DMTN, DNA2, DNAH1, DNAH12, DNAH3, DNAH7, DNAJB13, DNAJB4, DNAJC22, DNAJC6, DNASE1L1, DNER, DNMT3B, DOCK2, DOK6, DONSON, DPCD, DPP4, DPYSL3, DQX1, DRAXIN, DRC12, DRD2, DSC2, DSCC1, DUOXA1, DUOXA2, DYNC2I2, DYSF, DZIP1L, E2F1, E2F2, E2F8, EBF1, EBI3, EBP, ECSCR, EDA, EDN2, EDNRA, EEIG1, EFHD1, EFNB2, EFR3B, EGFLAM, EGR1, EGR2, EGR3, EHD4, EHF, EID3, ELAPOR1, ELF3, ELF4, ELN, ELOVL7, EMC9, EME2, EML1, EMP2, ENPP1, ENPP2, ENPP3, EPAS1, EPB41L4B, EPHA4, EPHB3, EPSTI1, ERMAP, ERO1B, ERV3-1, ESAM, ESCO2, ESPL1, ESPN, ESR2, ESRP2, ETV4, EVA1A, EVI2A, EVI2B, EVPL, EXO1, EXOC3L2, EXOC3L4, EXOSC5, EXOSC9, EXPH5, EXT1, EZH2, F2RL3, F3, FADS1, FADS2, FAM107A, FAM110A, FAM110B, FAM111A, FAM111B, FAM13C, FAM167A, FAM184A, FAM227A, FAM241A, FAM241B, FAM24B, FAM50B, FAM78B, FAM90A1, FANCG, FANCI, FANK1, FAP, FAT3, FAXDC2, FBLN7, FBP1, FBXO27, FBXO43, FBXO44, FBXO5, FBXO8, FBXW10, FBXW10B, FCHO1, FCMR, FCRL6, FDFT1, FDPS, FEN1, FER1L5, FERMT1, FES, FGD4, FGF14, FGFBP1, FGFR3, FGFR4, FHAD1, FHL1, FIBCD1, FILIP1L, FKBP1B, FKBP5, FKBP7, FLI1, FMNL1, FMOD, FNBP1L, FOLR1, FOS, FOSB, FOXA2, FOXA3, FOXD4L1, FOXM1, FOXO3, FOXO4, FOXS1, FPR1, FRAS1, FRAT1, FRAT2, FST, FSTL1, FSTL4, FUT1, FUT2, FYN, GAA, GADD45B, GADD45G, GAGE10, GALNT16, GALNT3, GALNT5, GALNT7, GAREM2, GAS2L3, GASK1B, GBP4, GBP5, GCH1, GCNA, GCOM1, GDF15, GFAP, GFUS, GGCX, GGT5, GINS2, GIP, GIPR, GJB2, GJD3, GKAP1, GLDC, GLIPR1, GLMP, GLS, GM2A, GMNN, GNB3, GNPTG, GNRHR, GOLGA6L9, GOT1, GP1BA, GPC2, GPD2, GPER1, GPKOW, GPLD1, GPM6B, GPNMB, GPR146, GPR155, GPR157, GPR17, GPR55, GPR61, GPR68, GPR78, GPRASP1, GPRC5A, GPRC5B, GPRIN2, GPSM3, GRAMD1C, GRB7, GREB1, GRHL1, GRHL3, GRK6, GRPR, GSG1, GSN, GSTO2, GSX2, GTF2IRD2B, GTPBP1, GTPBP2, GTSE1, GUCY2D, GUSB, GVQW3, GYG2, H1-0, H1-10, H1-4, H2AC12, H2AC17, H2AC20, H2AC6, H2AX, H2AZ1, H2AZ2, H2BC15, H2BC4, H2BC5, H3-5, H3C2, H3C3, H4C3, H4C8, HAAO, HAL, HAS3, HAUS1, HAUS8, HBEGF, HCAR1, HCN2, HDAC5, HEG1, HELB, HERC5, HERPUD1, HEYL, HINT2, HIP1, HIRIP3, HJURP, HLA-DRB5, HMCES, HMCN1, HMGB1, HMGB2, HMGB3, HMGCLL1, HMGCS1, HMGN2, HMMR, HMSD, HNF4G, HNRNPD, HOMEZ, HOOK1, HOXB6, HPRT1, HPSE, HS3ST5, HSD11B1L, HSD17B11, HSD17B13, HSD17B2, HSD17B3, HSD17B6, HSD17B7, HSF4, HSH2D, HSPA2, HSPBAP1, HTR1D, HTRA3, HVCN1, HYAL4, HYDIN, HYKK, HYLS1, IDH2, IDUA, IFI44L, IFIT1, IFIT2, IFIT3, IFITM1, IFITM10, IFNLR1, IGBP1, IGF2BP2, IGF2R, IGFBP1, IGFBP3, IGFBP4, IGFBP6, IGFBP7, IGSF10, IHH, IL11, IL11RA, IL12A, IL12B, IL17B, IL17RA, IL17RB, IL18, IL18R1, IL1A, IL1B, IL1R1, IL1R2, IL1RN, IL20RB, IL24, IL4, IL6, IL6R, IL7R, INAVA, INCENP, INHBA, INHBB, INO80C, INSC, INSIG1, INSR, INSYN1, INSYN2A, IQCC, IQCE, IQCN, IQGAP3, IRAG1, IRAK1BP1, IRF5, IRX3, ISG20, ISOC1, ISYNA1, ITFG1, ITGA10, ITGA2B, ITGB2, ITGB3, ITGB3BP, ITGB8, ITGBL1, IZUMO4, JADE2, JAK3, JDP2, JMJD8, JPH2, KANK3, KAZALD1, KCNE3, KCNH8, KCNK12, KCNMA1, KCNQ4, KCP, KCTD12, KDR, KIAA0825, KIAA1755, KIF11, KIF14, KIF15, KIF18B, KIF20A, KIF20B, KIF22, KIF23, KIF2C, KIF4A, KIFC1, KIFC2, KIFC3, KIRREL3, KISS1, KITLG, KLF11, KLF2, KLF8, KLHL3, KLHL31, KLHL5, KLKB1, KLRC3, KLRG1, KNSTRN, KPNA7, KREMEN1, KRT14, KRT16, KRT17, KRT34, KRT7, KRT80, KRT81, KRT86, L1CAM, LAMA1, LAMP1, LAMP2, LAMP3, LAPTM5, LAT2, LBR, LCN2, LCP1, LCTL, LDAF1, LDLR, LGALS12, LGALS9B, LGR6, LHX3, LIMCH1, LIMD2, LIN52, LIN9, LIPE, LIPT2, LLGL2, LMF1, LMNB1, LMNB2, LMO2, LONRF1, LONRF2, LOXL4, LPAR3, LPAR5, LPCAT2, LRFN1, LRIG3, LRP1, LRP1B, LRRC17, LRRC20, LRRC26, LRRC36, LRRC8C, LRRCC1, LRRN1, LSM6, LTBP1, LUM, LURAP1L, LY6E, LY6K, LY96, LYG2, LYL1, LYPD1, LYPD6, LYPD6B, LYRM9, LYZ, LZTS1, MACC1, MAD2L1, MAFB, MAFF, MAGI2, MAGOHB, MAN1C1, MAN2B2, MANBA, MAOB, MAP1LC3A, MAP2, MAP3K7CL, MAPK11, MAPK13, MAPK14, MAPK8, MAPK9, MAPKAPK2, MARCHF4, MARVELD3, MASTL, MATCAP1, MATN4, MB21D2, MBOAT1, MBOAT2, MCM10, MCM2, MCM6, MCM7, MCMDC2, MCOLN1, MDFI, MDGA1, MDM2, MED30, MEF2B, MELK, MEST, METTL21A, MEX3A, MEX3B, MFSD1, MFSD11, MFSD2A, MGP, MICAL2, MINDY1, MKI67, MLXIPL, MMP1, MMP14, MMP16, MMP2, MMP3, MMP7, MMP8, MMP9, MN1, MND1, MNS1, MOXD1, MPP2, MPV17, MPZL3, MR1, MRAS, MRGPRX4, MRNIP, MSANTD1, MSH4, MSMO1, MSRA, MSRB3, MT1A, MT1E, MT1F, MT2A, MTBP, MTHFD2, MTOR, MTUS1, MUC1, MUC5AC, MUC5B, MUSK, MVK, MXD3, MYBL2, MYBPH, MYH15, MYL1, MYLK2, MYO1F, MYO5C, MYO7B, MYOM1, MYOM3, MYRF, N4BP2L1, NAALADL2, NACAD, NALCN, NAP1L3, NASP, NBEAL2, NCAPD2, NCAPG, NCAPG2, NCAPH, NDC80, NDP, NECTIN1, NEGR1, NEIL3, NEK2, NEK5, NETO2, NEURL1, NEURL1B, NFATC1, NFATC2, NFATC4, NFE2L3, NFIA, NFKB1, NFKB2, NFKBIA, NFKBIB, NFKBIZ, NGFR, NHLRC4, NHSL1, NHSL2, NIBAN1, NIPAL1, NKAIN2, NLGN1, NLGN3, NLRP3, NMBR, NMU, NNMT, NODAL, NOX5, NOXO1, NPM2, NPR1, NPR3, NPTXR, NR1I3, NR4A1, NR4A2, NR5A2, NRARP, NRBP2, NRCAM, NRL, NRTN, NSD2, NSUN7, NT5M, NTAN1, NTF3, NTN5, NUAK2, NUDT7, NUDT8, NUF2, NUP210, NUP37, NUPR1, NUSAP1, NXPH4, NYNRIN, OASL, OIP5, OLFM2, OLFML1, OLR1, OMG, OR2A1, ORC1, OSBPL7, OSGIN1, OTULINL, OVGP1, OXCT2, OXTR, P2RX6, P2RY2, P2RY6, P3H2, P3H3, PABIR3, PABPC4L, PACSIN1, PADI1, PADI3, PAFAH2, PAIP2, PAIP2B, PAPLN, PAQR8, PARD6B, PASK, PATL2, PBK, PCDH1, PCDH18, PCDHA1, PCDHA7, PCDHB10, PCDHB11, PCDHB15, PCDHB16, PCDHB2, PCDHB6, PCDHB7, PCDHB8, PCDHB9, PCDHGA1, PCDHGA8, PCDHGA9, PCDHGB1, PCDHGC5, PCK2, PCLAF, PCNA, PCSK9, PCYOX1, PDCD10, PDCD1LG2, PDCD4, PDE4C, PDE4D, PDE6G, PDE7B, PDE9A, PDGFA, PDGFD, PDGFRB, PDK4, PDLIM1, PDLIM2, PDZD2, PEAR1, PELI2, PEX11B, PEX5L, PGAM2, PGF, PGM2L1, PHETA1, PHETA2, PHEX, PHF10, PHF19, PHGDH, PHLPP1, PI16, PID1, PIERCE1, PIEZO1, PIF1, PIH1D1, PIK3C2B, PIK3R1, PIM1, PIM3, PIMREG, PITX3, PKMYT1, PKN3, PKNOX2, PLA2G15, PLAAT4, PLAC1, PLAC8, PLAU, PLB1, PLCL1, PLCXD3, PLCZ1, PLD5, PLEKHB1, PLEKHG4B, PLEKHH1, PLEKHM1, PLEKHS1, PLGLB2, PLIN5, PLK1, PLP1, PLPPR3, PLSCR1, PLSCR4, PLXDC1, PLXNA3, PLXNB1, PLXNB3, PM20D2, PMEPA1, PNPLA2, PODXL2, POLA2, POLD3, POLE2, POLN, POU3F2, PPARG, PPIL6, PPM1E, PPME1, PPP1R35, PRC1, PRDM1, PRDM8, PRELP, PREPL, PRIM1, PRKCZ, PROS1, PROX1, PRR11, PRRX1, PSAP, PSAT1, PSG11, PSG3, PSG5, PSG6, PSIP1, PSMC3, PSRC1, PTBP1, PTCH2, PTGER2, PTGER3, PTGES, PTGR3, PTGS1, PTH1R, PTK2B, PTN, PTPRCAP, PTPRH, PTPRQ, PTPRU, PTTG1, PTX3, RAB15, RAB20, RAB37, RAB3A, RAB42, RAB7B, RABL2A, RACGAP1, RAD21, RAD51, RAD51AP1, RAD9A, RAD9B, RADIL, RAG1, RANBP3L, RAP1GAP, RAPGEF3, RAPGEF5, RASD1, RASGEF1B, RASGRF1, RASGRP2, RASGRP3, RBFOX3, RBL1, RBM11, RBM47, RBP3, RBPMS2, RCAN1, RCAN2, RCCD1, RCSD1, RDH5, REEP4, REEP6, RERGL, RESF1, RETREG1, REXO5, RFLNB, RFPL4AL1, RFX2, RGS17, RHBDL1, RHBDL3, RHEB, RHEBL1, RHNO1, RHOJ, RIBC2, RIMS2, RIPK4, RIPOR3, RMI2, RMND1, RNASET2, RND1, RNF128, RNF144B, RNF150, RNF157, RNF224, RNF43, RNFT2, ROBO4, RPA3, RPL22L1, RPS18, RPS6KA5, RRH, RRM2, RSPH1, RSPH9, RTL3, RTL9, RTN4R, RUMY1, RUMY2, RUMY3, RUMY4, S100A2, S100P, S1PR5, SAA1, SAA2, SAC3D1, SACK1D, SAMD11, SAMD14, SAP30, SAPCD2, SAV1, SBSN, SCARA5, SCARF2, SCART1, SCEL, SCG2, SCLT1, SCML2, SCN3A, SCNN1A, SDC1, SEC14L2, SEC14L5, SEC14L6, SEC31B, SELL, SEMA3C, SEMA3F, SEMA6B, SEPTIN4, SERPINA3, SERPINB5, SERPINB7, SERPINB9, SERPINE1, SERPINE2, SERPINI1, SESN3, SEZ6L2, SFMBT1, SFN, SGK1, SGSH, SH2D3A, SH3RF2, SH3RF3, SHANK2, SHC3, SHCBP1, SHH, SHISA3, SHISAL1, SHOC1, SHROOM3, SIAE, SIMC1, SIRT1, SIVA1, SIX2, SKA2, SKA3, SKOR1, SKP2, SLAIN1, SLC10A6, SLC12A8, SLC13A3, SLC16A1, SLC16A4, SLC16A8, SLC17A5, SLC19A1, SLC1A3, SLC1A4, SLC1A7, SLC22A4, SLC24A5, SLC25A34, SLC25A35, SLC26A7, SLC28A3, SLC2A6, SLC2A9, SLC34A1, SLC34A3, SLC35F4, SLC3A1, SLC46A3, SLC47A1, SLC52A3, SLC5A3, SLC7A5, SLC9C1, SLCO4C1, SLFN13, SLFN5, SMAD1, SMAD3, SMAD9, SMC4, SMCO4, SNAI1, SNAI2, SNAPC1, SNED1, SNORC, SNX10, SNX22, SOCS3, SORBS2, SORBS3, SORCS3, SORL1, SOWAHB, SOWAHD, SOX2, SOX4, SOX5, SPAG17, SPAG5, SPARC, SPATA6L, SPATC1, SPC24, SPC25, SPDEF, SPDL1, SPEF1, SPINK4, SPINK5, SPINT1, SPMIP1, SPMIP4, SPMIP8, SPN, SPNS2, SPOCK1, SPOCK3, SPON2, SPP1, SPRY1, SPTBN4, SPTSSB, SREBF2, SRGAP3, SRGN, SRPX2, SRRM3, ST3GAL5, ST8SIA1, STAG3, STAT3, STAT4, STAT6, STING1, STK32A, STKLD1, STON1, STON2, STOX1, STPG4, STRA6, STX11, SULT1B1, SULT1C2, SUMF1, SUN3, SUSD2, SUSD3, SUSD4, SWAP70, SYNDIG1, SYNGAP1, SYNGR3, SYNPO, SYNPO2, SYPL2, SYT1, SYT13, SYT7, SYT8, SYTL1, TACC3, TAF4B, TAF5, TAGLN3, TBC1D16, TBC1D31, TBC1D8, TBK1, TBXAS1, TCAP, TCEA3, TCF19, TCN1, TCN2, TCP11, TDRKH, TEAD4, TEDC1, TEDC2, TENT5C, TESK2, TESMIN, TEX14, TEX22, TFAP4, TFCP2L1, TFF1, TFF2, TFF3, TFR2, TGFB1, TGFB2, TGFB3, TGFBI, TGM2, THAP2, THAP9, THEM6, THEMIS2, THNSL1, THRB, THSD7A, TIA1, TICRR, TIE1, TIGD2, TIGD3, TIMP1, TIMP2, TINAGL1, TK1, TLCD1, TLCD4, TLL2, TLR5, TLR6, TLR9, TMEM121, TMEM130, TMEM132A, TMEM139, TMEM156, TMEM163, TMEM169, TMEM178A, TMEM187, TMEM200B, TMEM229B, TMEM236, TMEM238, TMEM45B, TMEM50B, TMEM71, TMEM80, TMEM81, TMEM8B, TMOD2, TMOD4, TMPO, TMPRSS2, TMPRSS5, TMT1B, TNC, TNFAIP3, TNFAIP8, TNFRSF1B, TNFRSF21, TNFRSF25, TNFRSF9, TNFSF10, TNFSF15, TNFSF9, TNIK, TNNC1, TNS4, TOGARAM2, TOP2A, TP53, TP53BP1, TP53BP2, TP53I11, TP53I13, TP53I3, TP53INP1, TP73, TPD52L1, TPH1, TPRG1, TPX2, TRABD2A, TRAF6, TRAPPC6A, TRDMT1, TREX1, TRIM63, TRIM66, TRMT9B, TRNP1, TROAP, TRPC3, TRPM2, TRPM6, TRPM8, TRPV4, TSGA10, TSHZ1, TSPAN10, TSPAN2, TSPAN33, TSPAN8, TSPYL2, TTC14, TTC3, TTLL6, TUB, TUBA1A, TUBA1B, TUBB3, TUBE1, TXK, TYMS, U2AF1, UBALD1, UBALD2, UBAP1L, UBE2C, UBE2S, UBE2T, UCP2, UFSP1, UHRF1, UNC93B1, UPB1, UPK2, UPP1, USP1, USP44, USP50, VCAM1, VCAN, VEGFB, VEGFC, VGF, VGLL3, VIM, VIP, VIPR1, VNN1, VNN2, VSIR, VSNL1, VSTM4, VSX1, VTN, VXN, WAS, WDR31, WDR62, WDR76, WDR86, WDR97, WEE1, WHRN, WIPF3, WNK4, WNT10A, WNT2B, WNT7B, WNT8B, WNT9A, WT1, WWOX, XDH, XK, XKRX, YAP1, YJEFN3, YPEL1, YPEL4, ZBTB42, ZBTB7C, ZCCHC12, ZCCHC18, ZDHHC11, ZFP2, ZFP3, ZKSCAN1, ZNF117, ZNF22, ZNF367, ZNF385B, ZNF404, ZNF429, ZNF488, ZNF491, ZNF503, ZNF540, ZNF566, ZNF737, ZNF738, ZNF747, ZNF804A, ZNF84, ZNRF2, ZSCAN23, ZSCAN31, ZSWIM4, ZWINT
